Paper: PMC7860219
Source: Rummagene, which extracts columns of genes from supplementary tables. Genes are given as human symbols even where the study used another organism, and not in the table's order.

Column: 12920_2021_889_MOESM6_ESM.xlsx-IDD-KCore-Additional_file_6_Kcore_value_for_IDD_group
Caption: other genes both in mRNA and protein forms (CILP, PXDN, COL11A2, KRT19, DPT, EMILIN1, COL**6**)  Additional file: 6. Degree value for network construction. The calculated value of gene degree for construction of protein-mRNA interacting network
Genes (172): H2BC18 COL6A3 IFIT1 SERPINA5 SLC16A6 PXDN LAG3 AEBP1 ANXA5 GBP1 COCH ACTG1 RARRES2 CNIH3 ASPN SPARCL1 DEFB1 MAP3K21 LTBP2 COL11A1 IFITM2 ENPP2 APOA4 PRDX2 VAMP8 CYP1B1 ANXA1 C1QA LECT2 VIM RBP4 PFN1 AOX1 ZEB2 SGCE CHAC2 CHI3L1 MAN1A1 COL11A2 ST6GALNAC2 IL11 SCUBE1 TRIM29 APOD IGFALS CA1 MT1G MATN4 FGA EDIL3 COL1A2 CPVL NANOS1 IRX5 TIMP1 S100A2 SOCS2 PTHLH HOPX AGT SMIM3 PDGFC ZNF185 BIRC3 GDF5 PCOLCE DLX3 C3 H3-3B CDH1 TFPI THBS1 COL1A1 DPT IFIT3 HAPLN3 SLC2A12 APOL3 RAPGEF5 CYTL1 OGN GDF15 TNFRSF12A MGST1 TRIM22 ABLIM1 CCDC80 HYAL1 SLC40A1 CHPF DEPP1 MGP ACTC1 MT1F CILP IGFBP3 COL6A2 LDLR GREM1 MAP3K5 HAS2 IFIT2 CLTRN MYL3 FAT4 ABI3BP EMILIN1 NQO1 SLC66A3 CLEC3A TMTC1 ALB ITGBL1 SLITRK4 HSPA1A ITIH1 PGK1 SEMA3E COMP PRG4 LYVE1 RSPO3 ITIH4 FN1 RPS27A FOXF2 CNMD PDLIM1 CCND1 HSD11B1 GATA6 BGN LMO2 COL2A1 CYB5R2 DMKN LY75 PRDX4 KRT19 MATN3 ENO1 TLN1 NEFM S100A1 SERPINA3 RBM20 EBF1 PRELP CPAMD8 COL3A1 PKM SDR16C5 IGFBP1 HSPG2 TEX14 ORM2 SERPINE1 CHST10 CHST3 AKR1C3 DMXL2 IBSP MT1M COL10A1 ZFP36L1 SOX4 DAG1 SEMA3D COL18A1 PMAIP1 TNFAIP3 CRISPLD2

Column: 12920_2021_889_MOESM6_ESM.xlsx-IDD-KCore-Unnamed_8
Genes (103): CHI3L1 CRISPLD2 VAMP8 COL11A2 DMXL2 PTHLH DEFB1 HAS2 MAN1A1 RSPO3 IFIT1 GBP1 TRIM22 TRIM29 TNFRSF12A MT1F DLX3 SLC66A3 BIRC3 SLC40A1 ASPN CYB5R2 AGT HSD11B1 CILP COL6A2 MT1G EMILIN1 CHAC2 IFIT2 HOPX ABLIM1 CLTRN LAG3 DEPP1 FAT4 CPVL CHST10 TMTC1 ITGBL1 RBM20 IRX5 ZEB2 ENPP2 GATA6 AKR1C3 COL10A1 CNMD SDR16C5 TFPI ST6GALNAC2 CCND1 DMKN LMO2 GREM1 PXDN ORM2 MGST1 FOXF2 SLC2A12 HYAL1 MAP3K21 CYP1B1 SLC16A6 LY75 CYTL1 CLEC3A KRT19 RAPGEF5 DPT PCOLCE NQO1 SPARCL1 ZFP36L1 IGFBP3 SGCE ACTC1 NEFM ZNF185 PDLIM1 MAP3K5 LYVE1 IBSP SOCS2 GDF15 IGFBP1 CPAMD8 IFITM2 APOL3 MT1M TEX14 PMAIP1 TNFAIP3 CNIH3 AOX1 SMIM3 SLITRK4 S100A2 SOX4 IFIT3 LDLR NANOS1 EBF1

Column: 12920_2021_889_MOESM6_ESM.xlsx-IVD-KCore-Supplementary_Data_5_Kcore_value_for_IVD_group
Genes (316): HBD PHGDH MYL6 NQO1 SLITRK4 SND1 HBG2 CHAC2 PXDN ZNF185 VCAN LY75 HSD11B1 MAP3K5 RPL15 TNFRSF12A DMXL2 CAPG EDIL3 EIF3CL GDF5 CKAP4 VAMP8 H3-3B CCT3 SLC2A1 SEC23A TKT MAP3K21 PAPSS2 UGDH CCT6A HSPA1A C3 CPAMD8 SERPINF2 DAG1 PRDX2 BGN RPL7A FBLN2 VPS35 FBLN5 RPSA RBMXL3 RPL12 PLG MSN TMTC1 HNRNPU CCND1 COL6A3 APOL3 RPS27A BIRC3 CDC42 VIM COL6A2 RAPGEF5 SNCA IBSP SERPING1 LOXL3 TNFAIP3 C1QA NANOS1 SLC1A4 S100A2 RACK1 ATP6AP2 AGT TIMP1 COL2A1 ASPN BDH2 GOT2 DHX9 ENO1 ST6GALNAC2 GBP1 THBS1 CORO1C AZU1 HNRNPH1 PAFAH1B2 IFITM2 RAB1A EIF3F GFPT1 PRG4 BMP6 ITGB1 CD109 PTHLH SLC16A6 APOD GDF15 CHST3 LAMC1 FAT4 LDHB TEX14 RPL7 HSPA2 HSPD1 IGFBP7 RPL18 DHX15 HAS2 FHL1 FBXO2 CORO1A CHPF BLVRB LAG3 SLC2A12 IFIT3 PGK1 SGCE CILP OGN GDI2 DCD SPON2 ITGBL1 SEMA3E CAVIN1 DDI2 SOCS2 CHST10 EMILIN1 COL3A1 CCT8 ACLY C8B MDH1 C4BPA PPIC ACTG1 CLIC1 TLN1 HSPA4 MYO1D DES DDOST ARCN1 LDLR NPEPPS CCDC80 FGA DLX3 COL6A1 YOD1 EMILIN3 AEBP1 S100A1 DKK3 TMEM109 HAPLN3 PRELP HNRNPC ANXA1 CLEC3A SERPINA3 DEPP1 PCOLCE LTBP2 COL11A2 ORM2 ZFP36L1 COL1A1 H2BC18 ENPP2 GATA6 CNIH3 SOX4 NEFM IRX5 ANXA7 COL9A2 TGFBI MYL2 DMKN IQGAP1 SEC22B PRDX6 KRT2 CA1 ZEB2 KRT19 PFN1 PLSCR4 MYH4 FLNB CYTL1 PGLYRP2 TNFAIP6 HYAL1 ESYT1 CCT4 MT1M MATN4 FOXF2 KRT8 HSP90AB1 HSPA9 EHD2 MT1G PDLIM1 LECT2 ALDOC S100A10 CKM CPNE3 RPS9 VCP CA2 ATP1A1 COMP TXN SRPX APOB PYGB SLC40A1 CPVL TRIM22 HOPX DEFB1 GREM1 SERPINA5 MATN3 HSP90B1 CAPS RPS28 SMIM3 AOX1 SCGB2A2 PDCD6IP TUBA4A TFPI ANXA5 MDH2 DPT FAM3C MATN2 COL11A1 APOA4 SEC31A GAPDH CRISPLD2 ACTN2 PKM RAB5C SDR16C5 PDHB LMO2 IFIT1 ACP1 C1QB MGST1 PSMC6 SPARCL1 CLTC PRDX4 LYVE1 MAN1A1 CNMD COL1A2 COL15A1 RBM20 TRIM29 SLC66A3 HSPA8 RBM39 TUBB TUBB4B CALM2 ALDOA COL10A1 EPB42 ALB IFIT2 FN1 IGFALS RPL4 ITIH1 ABI3BP SELENBP1 FLNA MYL3 IGFBP3 PFKP PDGFC MYH7 CLTRN PMAIP1 ABLIM1 CYB5R2 AKR1C3 RSPO3 SNRPD1 HSPG2 MYL12A TCP1 MYBPC3 VCL MT1F RPS6 IGFBP1 TNC HSPA5 COL12A1 CHI3L1 HRG ITIH4 H1-3

Column: 12920_2021_889_MOESM6_ESM.xlsx-IVD-KCore-Unnamed_8
Genes (102): SLC2A12 BIRC3 TEX14 RSPO3 RAPGEF5 HAS2 SOX4 ST6GALNAC2 PDLIM1 COL10A1 TRIM29 HYAL1 LAG3 EMILIN1 DLX3 CPAMD8 ITGBL1 IFIT2 SLC40A1 S100A2 CILP DEFB1 LDLR COL6A2 CHI3L1 PXDN ABLIM1 HSD11B1 ZFP36L1 LMO2 TNFAIP3 SCGB2A2 SPARCL1 SLC66A3 CPVL APOL3 DPT CRISPLD2 PTHLH AKR1C3 ZNF185 CHST10 MGST1 HOPX CNIH3 TNFRSF12A DMKN FAT4 IGFBP3 MT1F GREM1 ORM2 CCND1 MAP3K21 VAMP8 IFITM2 CHAC2 GBP1 TNFAIP6 SLC16A6 MAP3K5 IRX5 LYVE1 MAN1A1 FOXF2 CNMD AGT IGFBP1 IFIT1 MT1G GDF15 NEFM SDR16C5 NANOS1 COL11A2 GATA6 ZEB2 KRT19 SOCS2 ASPN SLITRK4 CLTRN AOX1 CLEC3A IBSP RBM20 ENPP2 DMXL2 CYB5R2 LY75 IFIT3 SMIM3 TMTC1 DEPP1 MT1M TRIM22 PCOLCE NQO1 SGCE TFPI CYTL1 PMAIP1

Column: 12920_2021_889_MOESM6_ESM.xlsx-Degree-Supplementary_Data_5_Degree_value_for_network_construction
Genes (329): HSP90B1 CAPG EBF1 ITGB1 TKT CKM MATN4 CLTC DPT PRDX4 CYB5R2 MGP SPARCL1 FLNB CLEC3A HSP90AB1 CNMD CHI3L1 VCAN RPS28 CHPF HBG2 PCOLCE PLG ZNF185 RPL4 MYBPC3 MAP3K5 COL6A2 EPB42 DAG1 EIF3F COL3A1 CD109 EHD2 HNRNPU TLN1 TUBB4B AGT DHX15 PRG4 HSD11B1 S100A1 H1-3 RBM20 CCND1 BMP6 KRT19 HSPA8 C8B APOB COL11A1 IFIT2 EDIL3 COL1A2 BIRC3 SCGB2A2 SERPINA3 RPL7A FBLN2 ITGBL1 NEFM ENPP2 GOT2 TMTC1 DDI2 ACTN2 ALB CCT8 VCP RPL12 COL18A1 GDF15 RAB1A SELENBP1 PSMC6 RAB5C MYH4 SOX4 GFPT1 PRDX6 HSPA9 PAFAH1B2 VPS35 CAVIN1 SERPINA5 CNIH3 HRG FHL1 ACP1 RAPGEF5 COL2A1 HNRNPH1 COL12A1 LAMC1 FOXF2 HBD CPAMD8 CKAP4 ASPN PYGB COL9A2 LMO2 RBM39 TNFRSF12A IGFALS PXDN GREM1 IQGAP1 PDHB LTBP2 CA2 MSN PGK1 PAPSS2 SND1 CDC42 BDH2 SLC2A1 SLC16A6 FBLN5 ESYT1 MDH2 RPL18 HOPX ACLY MYL6 NANOS1 TUBB HSPG2 SERPINE1 SEMA3E TGFBI BGN HSPD1 CLIC1 NPEPPS CLTRN MT1G FAM3C MYO1D DEFB1 H3-3B PDGFC LOXL3 SDR16C5 C1QB SLC2A12 FGA RBMXL3 LY75 MYL2 RPL15 ITIH1 ALDOC C3 TEX14 IFIT3 FAT4 CYP1B1 MYL3 APOD SCUBE1 TUBA4A RARRES2 HYAL1 S100A2 CYTL1 COL1A1 NQO1 SEC31A DMKN DMXL2 PDCD6IP IGFBP7 ACTC1 RPS6 SEC22B RPL7 PKM CCT3 PRELP CHST3 H2BC18 IFITM2 SLITRK4 VCL ATP1A1 MDH1 ABLIM1 AOX1 GBP1 FBXO2 LYVE1 CRISPLD2 THBS1 TNC BLVRB PRDX2 KRT8 RPS9 TRIM29 CHAC2 COL15A1 TRIM22 PFKP MGST1 DEPP1 ANXA7 CORO1A EIF3CL AEBP1 RPS27A LECT2 ORM2 PMAIP1 PLSCR4 FN1 ZFP36L1 VAMP8 EMILIN1 YOD1 MAN1A1 PGLYRP2 CILP TCP1 ANXA1 APOA4 C4BPA TFPI SERPING1 HAPLN3 CPVL GATA6 TXN COL10A1 IL11 PDLIM1 LDHB MT1F HSPA2 SERPINF2 MAP3K21 DHX9 COL11A2 IGFBP3 CORO1C IBSP RBP4 HSPA1A SNRPD1 COCH ATP6AP2 DES SLC66A3 ITIH4 MATN3 ZEB2 MT1M AKR1C3 APOL3 HSPA5 CCT6A PFN1 CCT4 SGCE HNRNPC PHGDH HAS2 MYH7 CCDC80 TMEM109 PTHLH S100A10 RACK1 CHST10 SEC23A CA1 ANXA5 LDLR SLC1A4 GDI2 RPSA ALDOA ENO1 PPIC ABI3BP SNCA SRPX VIM DKK3 IFIT1 CAPS UGDH TNFAIP6 CPNE3 C1QA IRX5 RSPO3 LAG3 TIMP1 SLC40A1 HSPA4 COMP MATN2 ACTG1 GAPDH OGN CDH1 ARCN1 SMIM3 GDF5 KRT2 FLNA SOCS2 COL6A3 SEMA3D MYL12A IGFBP1 EMILIN3 CALM2 TNFAIP3 COL6A1 DCD DLX3 SPON2 AZU1 ST6GALNAC2 DDOST

Column: 12920_2021_889_MOESM6_ESM.xlsx-Degree-Unnamed_12; 12920_2021_889_MOESM3_ESM.xlsx-Result-Additional_file_3_Differentially_expressed_mRNAs_in_IDD; 12920_2021_889_MOESM4_ESM.xlsx-Result-Unnamed_9
Genes (105): DPT SLC16A6 IFITM2 SDR16C5 LAG3 CNMD RBM20 NQO1 GBP1 IFIT1 ST6GALNAC2 PDLIM1 SOX4 FAT4 MAP3K5 SLC2A12 PXDN EMILIN1 RSPO3 ENPP2 LYVE1 HSD11B1 FOXF2 CHST10 SCGB2A2 CYTL1 GDF15 ASPN SLITRK4 SOCS2 APOL3 TNFRSF12A VAMP8 ZFP36L1 COL10A1 CPAMD8 HYAL1 CILP PCOLCE LY75 IFIT2 TRIM29 SMIM3 TNFAIP3 TFPI SPARCL1 LDLR DLX3 NEFM TMTC1 IBSP CLEC3A COL11A2 SGCE CHI3L1 AOX1 GREM1 GATA6 TRIM22 MT1F LMO2 HOPX CCND1 CHAC2 PMAIP1 CRISPLD2 ABLIM1 ZEB2 AGT S100A2 DMXL2 IFIT3 CPVL SLC66A3 MT1G ACTC1 MAN1A1 SLC40A1 RAPGEF5 MGST1 AKR1C3 CNIH3 EBF1 DEPP1 NANOS1 IGFBP3 IRX5 DMKN CYP1B1 KRT19 COL6A2 CLTRN ITGBL1 ORM2 DEFB1 IGFBP1 BIRC3 MT1M HAS2 PTHLH MAP3K21 CYB5R2 TEX14 ZNF185 TNFAIP6

Column: 12920_2021_889_MOESM1_ESM.xls-Sheet1-Additional_file_1_Oligonucleotide_Sequences_used_in_this_study
Caption: GenePharma Co., Ltd, Shanghai, China to perform siRNA mediated knockdown on the candidate genes [**1**]  Additional file: 1. Oligonucleotide Sequences used in this study. The sequence of oligonucleotides used in this study
Genes (7): COL11A2 DPT COL6A2 KRT19 GAPDH CHI3L1 TNFAIP6

Column: 12920_2021_889_MOESM4_ESM.xlsx-Result-Additional_file_4_Comparison_of_differentially_expressed_mRNA_and_Protein_expressions
Caption: and normal NP cells. Three normal NP (Pfirrmann grade I, n = 3, age **4**)  Additional file 4. Comparison of differentially expressed mRNA and Protein expressions. Annotation and comparison of processed protein and mRNA expression of normal and degenerated nucleus pulposus cells
Genes (337): SLC2A12 TUBA4A TKT PDLIM1 MYL12A PYGB RBM39 EIF3CL SEC31A H1-3 COL9A2 HNRNPA2B1 ANXA5 PDCD6IP IBSP PRDX6 EHD2 CYTL1 ANXA7 SLC66A3 AGT DMXL2 CA1 CAVIN1 MGP GFPT1 HAS2 CCDC80 PLSCR4 HSPA1A ORM2 PGK1 CYB5R2 LY75 VIM COL11A2 SERPINE1 VCL ALB HSD11B1 CCT3 CORO1C RACK1 ITGB1 DKK3 TIMP1 CKM BIRC3 MSN HSPA4 CHST3 PSMC6 OGN FOXF2 SEC22B TUBB4B COCH SNRPD1 MAP3K21 FHL1 ZNF185 IQGAP1 ALDOA COL6A2 DLX3 S100A2 MATN3 IFITM2 EBF1 USP14 HSPA8 TMEM109 CPVL HNRNPH1 ACP1 IFIT3 PRG4 ENO1 HSPA9 HSPA5 SGCE TFPI TMTC1 LAMC1 DDI2 LDLR MDH1 IGFBP7 PRDX2 GAPDH MYL3 SLC1A4 VPS35 PAFAH1B2 CILP AEBP1 PCOLCE RARRES2 BLVRB KRT2 ASPN ARCN1 LYVE1 EIF3F TNFRSF12A GATA6 SERPINA5 HSPA2 CDC42 SLC40A1 ACTC1 TNFAIP3 ATP1A1 MYH4 KRT8 ACTN2 CHAC2 RPS9 CORO1A MYBPC3 DHX15 CCT8 CALM2 FLNB TNC S100A10 PKM PXDN COL6A3 H2BC18 COL18A1 RPL18 MAP3K5 TUBB COL1A2 AHNAK CHST10 CKAP4 HRG THBS1 COL3A1 BMP6 SOX4 HYAL1 DPT FBXO2 C4BPA SOCS2 CRISPLD2 RBMXL3 SCUBE1 ACTG1 IFIT2 COMP HSP90AB1 CCND1 CNMD APOA1 EMILIN1 CA2 APOB PDIA6 MATN4 GDF5 C3 HSP90B1 HBD NQO1 DES SPON2 FBLN2 SERPINA3 SPARCL1 C1QA ZEB2 MGST1 LTBP2 PDGFC CLEC3A SRPX MYL6 COL6A1 SND1 RPL7 ABI3BP RAB1A CHI3L1 C1QB PHGDH VCAN C8B APOA4 CLTRN DHX9 CNIH3 SERPINF2 DAG1 ENPP2 FAT4 SLITRK4 TCP1 DEFB1 HNRNPU ABLIM1 FLNA PDHB CAPS HNRNPC LDHB GOT2 IGFBP3 RPL7A COL1A1 PLG HSPD1 LECT2 MYL2 COL2A1 BDH2 IGFALS APOD CLTC ZFP36L1 UGDH KRT19 RPS28 CD109 RPL12 RSPO3 ATP6AP2 PMAIP1 VAMP8 PFKP RAB5C SCGB2A2 COL10A1 CPAMD8 RPS6 HOPX EMILIN3 TGFBI TRIM29 CCT6A YOD1 MYH7 MDH2 CYP1B1 SERPING1 COL15A1 CPNE3 DMKN FAM3C TLN1 CHPF ALDOC SEMA3E CLIC1 MT1G AZU1 PFN1 EPB42 RBM20 ITGBL1 FBLN5 ESYT1 CDH1 LOXL3 SLC16A6 IRX5 LAG3 HAPLN3 EDIL3 ST6GALNAC2 DEPP1 HSPG2 SLC2A1 GREM1 MYO1D VCP MAN1A1 RPL4 INHBA IL11 FGA ANXA1 SMIM3 TXN RPS27A FN1 BGN RPSA PRELP TNFAIP6 SNCA LMO2 GBP1 COL12A1 SDR16C5 MT1F TRIM22 RPL15 S100A1 ITIH1 COL11A1 RAPGEF5 GDI2 IGFBP1 MMP9 APOL3 PAPSS2 S100A6 NEFM SEC23A ITIH4 SELENBP1 DCD CCT4 PPIC ACLY PRDX4 SEMA3D MT1M DDOST H3-3B GDF15 TEX14 NPEPPS CAPG RBP4 IFIT1 NANOS1 AKR1C3 PTHLH PGLYRP2 MATN2 AOX1 HBG2
